Paper: PMC4359534
Gene lists read by software from the paper's tables and supplementary files (Rummagene). Names were converted to human gene symbols, whatever the organism studied; row order is not kept.

Column: 40104_2015_Article_3.pdf-2-Gene_symbol
Genes (11): DNAJC13, TH, ITGA8, HMOX1, GCH1, PDK4, HSP90AB1, SDC1, SFRP1, EDN3, LPAR4
